Paper: PMC4905439
Source: Rummagene, which extracts columns of genes from supplementary tables. Genes are given as human symbols even where the study used another organism, and not in the table's order.

Column: oncotarget-07-10788.nxml--Gene_miRNA_Symbol
Caption: To further evaluate the hBM-MSCs, we measured the expression of **1**  Significant fold regulation of genes and miRNAs in late passage versus early passage hBM-MSCsACTA2POU5F1PTPRCTHBS1E2F3CCNB1CHEK1PLAUTBX2TBX3CDC25CE2F1PCNAhsa-miR-422ahsa-miR-376b-3phsa-miR-200a-5phsa-miR-219a-2-3phsa-miR-639hsa-miR-223-3phsa-miR-608hsa-miR-429has-miR-210-3phsa-miR-335-5p
Genes (13): ACTA2 CCNB1 CDC25C CHEK1 E2F1 E2F3 PCNA PLAU POU5F1 PTPRC TBX2 TBX3 THBS1
